Paper: PMC5794791
Gene lists read by software from the paper's tables and supplementary files (Rummagene). Names were converted to human gene symbols, whatever the organism studied; row order is not kept.

Column: 41598_2018_19308_MOESM2_ESM.xlsx-Supplementary_Table_S4-Unnamed_3; 41598_2018_19308_MOESM2_ESM.xlsx-Supplementary_Table_S5-Unnamed_6
Caption: Supplementary Tables S3-S9
Genes (87): NR4A1, AR, MBP, CFTR, BCKDK, REL, RYR1, CHRM4, EIF4E, NEK3, PTK6, CACNA1C, GPSM2, KIF2C, PPP1R1A, PFKFB3, PPP1R17, LIPE, DSP, PDE5A, RBL2, MTOR, CACNA2D1, FOXO3, PRKAR2A, CSF1R, NOS3, MAPT, ADD2, VASP, STMN2, RAP1B, EPB42, NEK2, RPS6, RAF1, PFKL, H2BC3, C1R, GYS2, KCNA2, CREB1, CHRM1, CDK1, KCNA1, CDKN1A, TH, CGB3, AURKA, PRKACG, GRIN1, KCNA6, SCN7A, RB1, ADRB2, CAMK2G, TP53, NCF1, GRIK2, KCNA3, ANXA1, GPR6, DCX, NFKB1, FXYD1, ERBB2, VTN, GABRB2, CD27, H3C15, CDK7, CENPA, FGA, PHKA1, CHRM5, PTPN12, MARCKS, RPS6KA1, BAD, ESR1, MYBPC3, PRKAR2B, PLEK, MAP2K1, CDC25A, TOP2A, PRKCB

Column: 41598_2018_19308_MOESM2_ESM.xlsx-Supplementary_Table_S5-Unnamed_7
Caption: Supplementary Tables S3-S9
Genes (73): PIM1, PDK2, PKD1, IRAK4, IKBKE, RPS6KA3, MAP3K6, MAP3K3, AKT2, ACTR2, ACVR1C, ARAF, SGK3, ROCK1, PDK1, MAP3K2, PRKDC, MAP3K7, AURKB, BMPR1A, CDK2, RPS6KA2, BMPR2, MAP2K1, RPS6KA6, PRKAA2, CHEK1, RAF1, RPS6KA4, MAP2K2, MKNK2, AKT3, IRAK1, MAP3K5, MAP2K7, PRKACG, ACVR1B, BCKDK, PKD2, RPS6KA5, MAP2K4, KSR2, SGK1, MAP3K1, MAP2K3, MAPK8, PRKX, MAPKAPK5, RPS6KB2, ACVR1, MAP2K5, MAP3K8, BRAF, KSR1, IRAK2, MAPKAPK3, GSK3A, MTOR, PRKG1, MAP3K4, ROCK2, TBK1, MAPKAPK2, SGK2, MKNK1, CHEK2, HIPK2, BMPR1B, AKT1, PRKAA1, RPS6KA1, AMHR2, PNCK
